Paper: PMC9849765
Source: Rummagene, which extracts columns of genes from supplementary tables. Genes are given as human symbols even where the study used another organism, and not in the table's order.

Column: Data_Sheet_1.docx-3-DII; Data_Sheet_1.docx-4-Decile; fnut-09-1044329.nxml--DII
Caption: DII (16, 34, 36, 37). Data for the calculation of DII are presented in **Supplementary Table 1**  Click here for additional data file
Genes (6): ACKR2, CENPX, DIO2, DIO3, MAB21L3, UBA7
